Paper: PMC9842614
Gene lists read by software from the paper's tables and supplementary files (Rummagene). Names were converted to human gene symbols, whatever the organism studied; row order is not kept.

Column: 41598_2023_Article_27895.nxml--Cytokines
Caption: groups. The cytokine concentration was shown as median and IQR and described in Table **2**  Cytokine concentration shown as median and interquartile range (Q1 and Q3) across the groupsIFN-gTNF-aIL-2IL-6IL-12p70IL-17GM-CSFIL-1aIL-4IL-10IL-5IL-13IL-18IL-1beta
Genes (9): IL5, IL10, IL18, IL13, IL4, IL6, TNF, IL2, IL17A
